Paper: PMC7925489
Gene lists read by software from the paper's tables and supplementary files (Rummagene). Names were converted to human gene symbols, whatever the organism studied; row order is not kept.

Column: 12282_2020_1191_MOESM12_ESM.xlsx-S6_Table-gName
Caption: Supplementary file12 (XLSX 203 KB)
Genes (657): FCER1G, ITGB2, MAP2K1, TINAGL1, ADRM1, PGF, TOR2A, JAK1, CBLB, CXCL12, SHC2, PDIA3, LCK, PPARG, ARRB1, CLDN4, IFNAR1, PLSCR1, CCL4, IL27RA, TGFB1, NR1H2, CXCR3, CDK4, CTSS, IL1RN, CMTM7, JAK2, TNFAIP3, NFAT5, NENF, LMBR1, NFATC2, IFITM1, S100A8, RAC1, IL16, TMSB15A, HDGF, CD81, SLIT2, HMGB1, IFNAR2, SOCS3, TNFRSF10A, NFKB1, APOM, STAT3, RFXAP, HSP90AA1, PTK2, CREB1, PDGFB, CD4, PSMD8, S100B, PML, CSRP1, IKBKG, KDR, PSMC3, HBEGF, LYZ, CANX, MR1, CLEC11A, APOD, ESM1, ILK, PTGDS, FGR, CKLF, PLTP, HSPA4, DLL4, RSAD2, FCGRT, CX3CR1, LIMS1, CMTM8, CCL18, HSPA6, TRIM27, S100A16, TGFBR2, PGRMC2, PLXND1, KITLG, CCR7, RBP4, TRAF3, PSMD13, PSMD2, GRK2, ACVR2B, MAVS, NAMPT, ZYX, CD8B, GSK3B, TPT1, CD86, TLR1, THRA, GRN, ACTG1, S100A2, S100A13, SOS2, RAC2, TXLNA, PSMC6, JUND, PPP3CB, PDGFRA, HRAS, PIK3R3, CD8A, F2RL1, LANCL1, PLXNB1, HSPA1B, NMB, FABP3, IL2RG, LRP1, FYN, MSR1, PROCR, LTBP3, TNFRSF10B, LYN, PTPN6, IL4R, CXCL9, IL17RB, TNFRSF1B, PTAFR, PIK3CA, VAV3, TNFSF4, SPP1, IL24, MAP3K14, IL32, NOD1, PTGER3, ITGAV, HSPA5, DAXX, PAK1, BIRC5, GBP2, FLT4, NFYA, GHR, S1PR2, PDGFC, SEMA4A, AKT2, SEMA6B, SEMA3F, TNFSF13B, INHBB, NLRX1, PRDX2, BTK, ANGPTL4, CBL, NR2F2, AEN, OSMR, NOD2, NFKBIA, CBLC, ADM, VIM, RASGRP3, SEMA4G, CHUK, CYBB, GDF11, VAV1, ROBO1, PLCG2, CCL3, RABEP1, NFKBIE, S1PR1, TNFRSF4, PLXNA1, TNFRSF19, AZGP1, PSMD1, IL17RD, PSMD11, PDK1, SH3BP2, PSMD14, PLXNB3, IL20RA, IL33, PSMB8, PLXNB2, PGR, CMTM3, HDGFL3, RIGI, LGMN, FGFRL1, AGT, IRF3, IL17RC, TLR3, NEDD4, VIPR1, AKT3, LTF, HFE, NCK1, FOS, PIK3R1, IKBKE, SEMA6A, SRC, LTB, SEMA4C, STING1, SLPI, PLCG1, RELA, IREB2, BCL3, EDN2, ELN, GRP, LIF, MICB, PDF, NR1D1, NR2C1, FGFR3, CARD11, CXCL11, AP3B1, NDRG1, PLA2G2A, BECN1, ISG15, FGFR4, TIE1, TLR2, INPP5D, IGF2R, RHOA, TNFRSF14, CSF1, EGFR, GPI, ACVRL1, UCN, PPP3CC, TNFRSF11B, PIK3R5, CTF1, CCL22, PTPN11, CALCRL, IL17RA, ERAP1, PLXNC1, NRAS, FABP5, NR2F6, SYTL1, VCAM1, NCOR2, PSMD4, S100A11, RBP1, AR, UBR1, HSP90AB1, EBI3, CDC42, HSPA1A, VEGFA, CCL19, AHNAK, CD22, ITGAL, IL1R1, PSME2, CD79A, RARG, CD72, ADIPOR1, CSF3R, IL34, BST2, FCGR3A, CCL3L3, MICA, UBXN1, CD79B, FGFR2, NR4A2, NOX4, AGER, IRF9, WFDC2, CCL21, PPP3R1, ACVR1B, IL17RE, MALT1, LCN2, BMP1, NPR1, FAM3C, RORC, SORT1, NR2C2, NRP1, LTBP4, SDC3, FURIN, CAT, PSMC5, CXCR4, PPARD, UNC93B1, THBS1, FGF7, CXCL17, CCR1, SOD1, INHBA, PLXNA2, F2R, IL7R, EDNRA, CRIM1, FGFR1, IFIH1, TLR7, EPOR, ADM2, PLAAT4, SBDS, TNFRSF1A, ECPAS, CCL28, CD74, ACVR2A, CYLD, CD14, OGFR, RXRB, S100A1, ESRRA, ADAR, PDGFRL, DDX17, MAPK1, TNFSF10, PAK4, GMFG, CDH1, VEGFC, SKIC2, SEMA4B, LRSAM1, ENG, PRLR, TK2, PSME1, BMP8B, HSPA2, JAG1, CCL5, FPR1, CSK, WNT5A, IL13RA1, TKFC, IKBKB, JAG2, ISG20L2, PIK3CB, ADA2, S100A9, APLN, IL10RA, IL3RA, LTBP1, NFYB, CMTM4, CALR, MDK, TNFRSF21, TGFBR1, PDGFA, SCT, PSMC2, TNFRSF25, IL2RB, KRAS, APLNR, C5, RBP7, NFATC4, TPM2, CLCF1, HCST, IL10RB, TGFBR3, CACYBP, ACO1, AREG, THRB, ESR1, CASP3, ELAVL1, TCF7L2, CX3CL1, RABEP2, SOCS1, PSMD6, VDR, LTBP2, PTN, IL18, ADIPOR2, IL6R, NGFR, MAPK3, ZC3HAV1L, SOS1, BID, INSR, GDF15, PTPRC, HDAC1, OGN, MIF, TNFRSF12A, CCR5, TLR4, CXCL16, SEMA4D, PTK2B, RFXANK, LCP2, PSMD5, GMFB, LMBR1L, OLR1, BPHL, ANGPTL2, BTC, AKT1, SLC29A3, EED, MAP2K2, SEMA6C, FCGR2B, CCL2, APOBEC3F, TYK2, C3AR1, TRIM22, BRD8, RNASEL, OSGIN1, LGR4, CXCL13, TMSB4X, S100P, GRB2, BMP4, PPIA, RXRA, CMKLR1, PPP3CA, NRP2, CD3D, IRF1, NR1D2, PDGFRB, STC2, APOBEC3C, MAP3K8, PLAUR, NFATC1, CCL4L1, PSMD7, CXCL10, EDNRB, OASL, IL6ST, IGF1R, FGF1, PAK2, TRIM5, RFX5, CD3E, CTSB, SAA2, TNFSF13, VAV2, NFYC, MX1, ZC3HAV1, CSF2RA, SLC22A17, PDGFD, PSMD10, PSMD3, NR4A1, MAPT, CRABP2, DCK, BLNK, MAPK8, BMPR2, IRF5, DHX58, SDC2, HSPA8, CD320, PLAU, RAC3, PSME3, IRF7, OAS1, MET, IFNGR2, SAA1, VEGFB, RBP5, TYROBP, TRPC4AP, TAPBP, RORA, SDC4, CCN2, IL1B, IDO1, MAPK14, TEK, ERAP2, LIFR, RASGRP1, STC1, EIF2AK2, COLEC12, PSMC1, ARAF, CSF2RB, TNFRSF18, SEMA3B, TFRC, EDN1, TMSB10, NFKBIB, CXCL14, ECD, MMP9, IGF2, PIK3CD, FLT1, C5AR1, SECTM1, CCN1, RARB, BRAF, NR2F1, TNC, SYK, FAS, SEMA5A, NEO1, TBK1, CSF1R, BMPR1A, NR3C1, SLC40A1, C3, HSPA1L, ANOS1, CD40, TGFB3, PRF1, TAFA5, RELB, IL11RA, NFATC3, RAF1, TGFB2, SHC1, ANXA6, TNFSF12, TAP1, SEMA3G, PTGER4, SP1, SEMA4F, CRLF3, SEMA7A, CD48, PPARA, TANK, PPP4C, RARA, TGFA, S100A10, PLXNA3, TYMP, MX2, CRABP1, PRDX1, CMTM6, CIITA, BMPR1B, JUN, GNAI1, BCL10, LTBR, A2M, CCL8, S100A6, SEMA3C, LTB4R, TAPBPL, SDC1, FABP4, APOBEC3G, OPRL1, OXTR, IFNGR1, ICAM2, PSMC4, TAP2, ISG20, ICAM1, DEFB1, IL15RA, HMOX1, HCK, NCK2, B2M, STAT1, S100A14, NFKBIZ, GREM1, NR1H3

Column: 12282_2020_1191_MOESM12_ESM.xlsx-S7_Table-gName
Caption: Supplementary file12 (XLSX 203 KB)
Genes (17): PIK3CA, ACVR2A, CBL, APOBEC3F, CCL22, PLXND1, PLXNB2, TLR2, TPT1, SEMA3B, TNFSF4, SEMA7A, NFATC2, HSPA2, NFKBIZ, CCR7, DAXX

Column: 12282_2020_1191_MOESM12_ESM.xlsx-S8_Table-Step
Caption: Supplementary file12 (XLSX 203 KB)
Genes (11): HSPA8, FGFRL1, PLAU, PSME1, PTPN6, CMTM8, CCL8, PGF, HSP90AA1, PSMD14, HMOX1

Column: 12282_2020_Article_1191.nxml--Genes
Caption: accordance with the human gene classification in the HGNC database. As presented in Table **2**  17-gene function annotation resultsPLXNB2/PLXND1SEMA7A/SEMA3BACVR2ANFATC2PIK3CATLR2APOBEC3FHSPA2TNFSF4CCL22NFKBIZCBLCCR7DAXX/TPT1
Genes (11): CCL22, APOBEC3F, TNFSF4, TLR2, HSPA2, PIK3CA, CCR7, ACVR2A, NFKBIZ, CBL, NFATC2

Column: 12282_2020_1191_MOESM8_ESM.txt--Symbol
Caption: Supplementary file8 (TXT 236 KB)
Genes (1361): TNFRSF4, SOS1, ISG15, FGR, IL18R1, STAT3, IL3RA, PPP3CA, TGFBR2, ADRB2, IL18, PGF, CETP, FABP12, PLXNA1, PDGFA, BLNK, PLCG2, NOX3, CHP2, CD4, PTGER3, DEFB110, SHC2, MAPK14, APOH, OXT, NAMPT, PTK2, RBP2, MAPK1, VEGFB, PSMD3, IFITM1, HSPA6, ESRRA, PROK2, CNTFR, LTB4R2, NRG3, CCK, IFNA7, ANGPTL1, NTF3, PSMD5, CCL4, NFKBIB, TANK, PLXNB3, DEFB132, PSMD7, FGF21, PSMD4, C3, IL17D, PLA2G2A, NPPC, VDR, GDF5, CXCR3, SEMA4B, S1PR1, CMTM4, ACTA1, KIR2DL5A, RAC2, PDYN, MR1, ADA2, GKN1, IL1A, SHC1, MAPK3, NCR1, RAC1, KIR2DS4, TAP2, IL17F, CD1C, MIF, FGFR3, S100P, MAPT, INHBA, GDF3, THBS1, NRG2, GHR, EGF, BMPR1A, LCNL1, PPIA, NOS1, PSMD13, IL9R, C3AR1, TNC, CSH1, CALCA, IL6R, BMPR1B, CCL16, OPRD1, IL12RB2, PRKCB, CCL20, IFNGR2, TNFSF15, S100A3, DEFB107A, NFKBIE, NPPB, HLA-A, TLR8, NPPA, ZC3HAV1, NRP1, FGF1, APOD, GPER1, LCN8, HSP90AB1, ANGPTL6, HLA-DRA, DEFB108B, CMTM7, BMP7, VCAM1, VEGFA, SEMA3B, MET, LHB, PSMC1, IL19, RBP5, RABEP2, GUCA2A, SBDS, HLA-C, PTPRC, NRAS, NR1H3, INSR, CCL1, UBR1, FGF20, ESRRG, FGF13, ELAVL1, IL27RA, EPGN, NR4A3, IL17RC, IL23A, IRF9, FGFRL1, CD22, SEMA3G, MLNR, PF4V1, GBP2, IL1RAP, KIR2DL4, IL36G, PSME3, TRIM22, BCL3, HSPA4, TYROBP, PROK1, CNTF, EBI3, KIR3DL1, BECN1, INSL6, RNASE3, LPA, CCL4L2, PGRMC2, DEFB127, TNFSF8, IL13RA2, RORC, TRAF3, TRIM5, MBL2, PDGFB, FGFR4, PLXNC1, SORT1, R3HDML, HLA-DMA, OSGIN1, PLTP, RAET1G, LOC105379528, HCK, IL13, HLA-DRB5, NR5A2, LIMS1, HLA-DOA, B2M, SERPIND1, IFNLR1, DCD, TAFA1, TBK1, NCOR2, GPR17, IGK, LEP, GPHA2, NGFR, TGFBR3, FCGR3A, JUND, HLA-DQA2, CX3CR1, DEFB124, HDGFL3, AIMP1, IL3, SECTM1, PSMC4, PAK6, RABEP1, HSPA8, KLRC1, NR2F1, HLA-DPB1, SEMA7A, NR1I2, RHOA, NCR3, FABP7, FABP6, TACR1, RIGI, CALCR, GREM2, GH1, NR2C1, CCL11, AGT, IRF7, SOCS3, HCST, DEFB130A, HSPA1B, GPR33, CSPG5, CR2, IL2, IFNA17, IL17B, RBP1, SSTR1, DHX58, BMP15, SLC22A17, VAV3, CRIM1, RAET1E, EDN3, PPP3CC, FGF14, CCL27, HTR3C, PSMC2, LTBR, TNFSF12, GLP2R, NR0B1, DEFB103A, SEMA3A, MSR1, GFAP, TNFRSF10D, AKT2, ACO1, ISG20, S100A13, NCK2, HLA-DQB1, RXRB, CCL3, LALBA, IL36B, HLA-DMB, ARRB1, TXK, LOC102724971, CCL13, PTGS2, HGF, FCGRT, IL17C, UMODL1, TNFSF18, COLEC10, TFRC, STAB2, PCSK1, WNT5A, IFNA8, IL22RA2, PRKCQ, IKBKE, JAG1, NEDD4, OPRK1, FOS, DEFB105A, PPARG, NR5A1, CD48, CCR1, CMTM6, ESM1, IFNA14, VIPR1, CD244, PPARD, DLL4, BPIFB2, PPP3R2, ELN, GDF10, SSTR5, IL9, LTBP3, S100A7A, BPIFC, LRSAM1, POMC, IL37, DEFB112, SEMA5B, TNFRSF17, KIR2DL2, C5, CTSE, CXCL16, ENG, STC1, HLA-G, IL23R, S100A2, IGH, TGFB1, PIK3CA, MTNR1B, PTH2R, GRB2, MPO, FIGNL2, S100Z, IL22, AVPR2, FAM3C, PSMD6, PPP4C, INSL4, BMP6, MMP12, PLXND1, PGLYRP4, ORM2, ANGPTL3, TAFA4, CD3G, FLT4, PTK2B, PDGFRA, TSLP, IL36R, KNG1, ILK, EED, LANCL1, PTH, NTS, ITGAL, ALB, ORM1, FGF11, LCN1, EPOR, TMSB10, MCHR1, CTF1, NCR2, FGF12, PRF1, CD209, PTGDR2, CD70, IFNG, S100A5, PGLYRP3, FABP4, GDF2, ULBP1, CCL19, CCR4, CSF2RB, DEFB115, FURIN, CCL28, OSMR, CD86, CMTM5, CCR5, CCL7, APOM, BDNF, PRLHR, TNFRSF14, GIP, LTB4R, VIM, CSF3R, LCP2, VTN, ICOS, IRF3, RARB, IL36RN, BCL10, SDC3, TNFSF13, BMP8A, OXTR, CAT, C5AR1, GZMB, INPP5D, DUOX2, HDAC1, HJV, PSMB8, FGFR2, LMBR1L, KLRD1, LTBP4, ADIPOR2, ITGB2, UCN, IL2RG, TPM2, MX1, IFNL2, RARG, IL12B, APOBEC3C, IL16, PSMD8, S100A9, VIP, ANGPTL5, IL12RB1, IL20RA, JAK2, TIE1, HSPA1A, PRLH, CYLD, ITK, MAP2K2, OAS1, RLN3, IL1RN, DEFB103B, TPT1, NFATC1, OASL, BMP5, RELB, GNLY, CRIPTO, KL, CMTM2, SEMA5A, RXFP2, NOX5, TAP1, CELA1, CD1D, SEMA3E, IL10RB, NR2E1, UBXN1, CD3D, TGFB3, INSL5, DEFA1, NENF, IAPP, NR1H4, CD3E, TNFAIP3, CCR7, NODAL, LEFTY1, GH2, IL22RA1, NR4A1, MANF, AEN, CCL17, LHCGR, CCR8, IGF1R, CHUK, SCGB3A1, CRLF1, IL5RA, PIK3CB, FGF22, KLRC4, XCL1, PGC, TNFSF10, TMPRSS6, S100A14, APLNR, RFXANK, KDR, STC2, LTB, TEK, GSK3B, SEMA4C, NDRG1, STAT1, OGFR, LEFTY2, PLXNA4, BMPR2, INHBB, INS, COLEC12, EPO, PDGFC, CCL14, UTS2, LGMN, APOBEC3G, MC3R, FGF23, BMP3, GHSR, PTH1R, NFYB, GMFG, ANGPTL4, CST4, DEFB123, KLRK1, MAPK8, FAM3D, ADCYAP1R1, IL2RA, IFNA13, PAK3, PPY, IL11, ADIPOQ, PSMC5, VEGFD, BMP10, HLA-DQA1, KRAS, LGR6, TAPBP, BACH2, IFNA21, TNFRSF10C, HTR1A, GRAP2, IFNA1, IFNGR1, PDGFD, CBL, TNFRSF9, SCTR, PLAUR, PDK1, CSF2, GHRH, CDNF, IGF2, HDGF, CXCR4, TNF, HBEGF, NTF4, LEPR, FPR1, PTHLH, XCL2, CXCL5, SLC40A1, SLIT2, ANGPT1, CTSG, RASGRP3, TEC, SCG2, ACVR2A, FGF8, NR6A1, TAFA2, CSF1R, TAFA5, CANX, ACVR1B, NMBR, TNFRSF25, SOS2, SDC4, EIF2AK2, VIPR2, TMSB15A, INHBC, BST2, CSF3, SEMA4D, DEFB113, INHBE, BMP4, CSHL1, RBP7, NOS2, AP3B1, BTK, HFE, EREG, JAK1, AVP, NOD1, NCK1, AZGP1, JAG2, ADM2, PIK3R5, NFKBIZ, KIR2DL1, JUN, CALCB, FGF18, SAA2, IL34, IRF5, NGF, ANGPTL2, TMSB4Y, CCL4L1, SHC3, TNFSF13B, CXCL1, NFKB1, DEFA6, FGF4, PTGFR, FGF5, PIK3CD, ABCC4, S100G, CHGB, IL17RD, RNASE7, CXCL10, ICAM1, TLR1, ZC3HAV1L, NR1D2, GHRHR, IL31RA, LBP, SPAG11B, ARTN, LRP1, MCHR2, S100A6, LGR5, CGB5, TNFRSF8, TLR2, HMGB1, CRLF3, IL1R1, HTN1, SYK, HSPA2, CD79A, EDNRA, BPIFB1, FGF10, IKBKB, PDIA2, RARA, SFTPA2, PTGER2, PI15, NRG1, CLCF1, HTR3B, MPL, PAK1, IL11RA, IL24, SKIC2, DEFB104A, BPIFB3, NFYC, CRABP1, LAT, NFKBIA, IL1B, DEFB119, NFAT5, SEMG1, CCL22, CGB2, GPI, SEMA6B, IL6ST, IFNA5, RELA, TOR2A, CRP, SOCS1, TNFRSF19, S100A8, CTSL, FGF17, NR4A2, SEMA4F, UCN2, DEFB1, IFI30, AREG, TGFB2, PAEP, SEMA6C, PIK3CG, TNFRSF18, CYSLTR2, ANXA6, TNFSF9, SLIT1, SPINK5, PDIA3, AHNAK, IFNW1, CCR6, CDK4, IL33R, CD1B, OSTN, BPHL, GAL, OPRM1, MMP9, CALR, CCL21, KIR2DS5, CASP3, CCR10, PROCR, CXCL8, PDCD1, TAPBPL, CD40LG, IL12A, BPIFA2, ESRRB, GNRHR, CTLA4, ZAP70, NPR1, CORT, FSHR, IL20RB, IL36A, C8G, FASLG, BMP2, LTBP1, TSHB, GNAI1, PGLYRP2, DEFA5, IL7, LYZ, IL25, CRLF2, CXCL6, AGTR1, FABP2, THRA, CIITA, ADM, TCF7L2, GPR32, IL4R, NR0B2, HLA-DOB, IL4, SST, NLRX1, CCR3, ULBP3, ACVRL1, NRG4, AMELX, HSPA1L, RETNLB, PPP3CB, FGF2, PMCH, TSHR, IGF2R, KLKB1, LTBP2, PROC, LIF, TGFBR1, RLN2, SP1, BID, A2M, MLN, NR2E3, AGTR2, RSAD2, MUC5AC, NR2C2, PENK, FGFR1, WFIKKN1, TRHR, APOBEC3H, FGF9, CRHR2, WFDC2, GDF6, S100A7, CER1, HTR3D, THRB, DEFB105B, LACRT, FGA, GDF7, CDH1, PDF, AQP9, EGFR, F2R, APOBEC3F, CSH2, PLSCR1, PF4, NR2F6, ESR1, DMBT1, BRD8, IFNA16, CMTM1, PTPN11, TKFC, PLXNA3, DEFB106A, PTAFR, THPO, FGF7, HTR3A, ACTG1, CXCR2, FCGR2B, PRTN3, LCN6, FCGR3B, HLA-F, QRFP, CYBB, PPP3R1, HLA-B, ZYX, MALT1, SHC4, CCL8, LCN9, PIK3R1, NRTN, IL17RA, DEFB107B, UNC93B1, FLT3, PTPN6, CCL3L1, ADRB1, S1PR2, TNFRSF10A, SEMA6D, PRL, S100A12, MARCO, PSMC3, CDC42, VAV1, PSME1, CXCR5, PLXNA2, HSPA5, PGR, TNFSF4, EDN2, CGB8, GRP, S100A1, PSPN, DEFB104B, CD81, IL18RAP, RFXAP, FYN, PMP2, IKBKG, AMHR2, PSME2, TUBB3, CXCL2, TNFSF14, BPIFA3, MC4R, HTR3E, FSHB, ECPAS, NOX1, DEFB106B, NFATC2, PCSK2, RORA, IL2RB, RXRA, CRIPTO3, PRDX2, DES, RETN, ADIPOR1, RFX5, CCR9, CXCL12, SLURP1, PRLR, NMB, SEMA3C, NEO1, NDP, SPAG11A, BIRC5, LCN10, ACVR1C, RXFP3, FGF16, DDX17, TNFRSF13C, ROBO2, CCL15, IGL, CD79B, SEMA4A, IFNA4, SYTL1, GAST, PAK5, MC2R, IFNK, TNFRSF11A, IL17A, TINAGL1, LTA, PPBP, HLA-DRB1, RBP4, CSF1, PTX3, CARD11, GRK2, SDC1, CALCRL, S100B, MASP1, TNFRSF6B, PRKCG, RORB, SRC, HLA-DRB4, CD247, REG1A, AVPR1A, SLC29A3, HMOX1, DUOX1, AMH, REG3G, INSL3, RNASEL, DCK, ELANE, IL21, IL13RA1, BMP1, LEAP2, CRHR1, RXFP1, RASGRP1, SLC11A1, PDGFRB, SAA1, ICAM2, LTF, FABP5, KIR2DS1, LCN12, PPARA, CCN2, MAP3K8, PSMD10, CD1A, PI3, AVPR1B, HSP90AA1, EDN1, XCR1, GDF11, CGB7, MIA, CX3CL1, ADAR, GCG, IGF1, FLT1, PGLYRP1, MYDGF, LCN15, CTSB, PTH2, LMBR1, PRDX1, BTC, TNFRSF10B, CCN1, NR2F2, ISG20L2, MTNR1A, S100A11, TNFRSF1B, SH2D1B, TRH, TXLNA, AGER, SEMA3D, ARAF, IDO1, CD72, VGF, VEGFC, CHIT1, SEMA4G, KCNH2, PSMD2, CD74, IL26, HRG, AZU1, TNFRSF11B, KLRC3, KIR3DL2, CXCL3, MAP3K14, HTN3, LCN2, MASP2, GCGR, PYY, PNOC, IFNA2, CCL24, CD40, OSM, CCL25, TLR4, DAXX, KITLG, PSMD14, FGF3, CD28, PLXNB2, CXCL13, KLRC2, CLEC11A, MICA, MUC4, CD19, PAK2, SLPI, AGRP, BPIFB4, RAC3, PIK3R3, DEFB4B, NFATC3, UTS2B, TAFA3, TMSB15B, BPIFA1, GIPR, RNASE2, CXCL17, MDK, NPR3, NR1D1, ANGPT4, FABP3, NR3C2, NR1H2, CBLB, GALR3, SEMA6A, CXCL11, DEFB136, NPFF, ITGAV, PRKCA, PTGDR, DEFB125, SFTPA1, MICB, TNFRSF21, DEFB131A, DEFB114, PLXNB1, CMTM3, GPHB5, IL27, OBP2A, GDF9, ACVR2B, CTSS, SFTPD, GMFB, FGF19, PSMD1, PML, ADRM1, PSMC6, TYMP, TYK2, IFNL1, CXCL14, IL1R2, NPY, TAC1, TRIM27, ESR2, CHGA, IL17RB, GDNF, CAMP, CSF2RA, TK2, ANOS1, LIFR, AR, DEFB128, OBP2B, SOD1, FLT3LG, BPIFB6, RAET1L, SSTR2, S100A16, BRAF, CBLC, VAV2, KIR2DS3, HLA-DPA1, HNF4G, DEFA3, GHRL, SEMG2, INS-IGF2, LYN, IL15RA, BPI, NOX4, OLR1, EDNRB, EPPIN, MAVS, AMBN, PTN, CCL5, ROBO3, NOD2, IL20, PTGER4, SH2D1A, TNFRSF12A, CACYBP, GDF15, CLDN4, TLR7, TLR3, SH3BP2, LILRB3, CCL23, IFNAR2, IFNE, GDF1, NR1I3, CGA, NRP2, SDC2, SLC10A2, AKT1, GALP, DEFB129, PDGFRL, KIR3DL3, MAP2K1, IL17RE, IL7R, RLN1, STING1, IL5, LCK, TNFRSF1A, CYSLTR1, FABP9, PIK3R2, PLAU, NR3C1, APOBEC3A, FPR2, ANGPTL7, GREM1, HRAS, MC1R, CCL3L3, IREB2, CCL18, IFNA10, IL15, FGF6, SEMA3F, MX2, FCER1G, NFATC4, CCRL2, TFR2, IL21R, S100A10, FAS, LGR4, ARG2, IL10RA, F2RL1, CGB1, RAF1, TCHHL1, GRN, OGN, IL10, TGFA, CD8B, GNRH1, TMSB4X, BMP8B, IL33, CMTM8, CD14, DEFB134, KIR2DL3, TRPC4AP, PAK4, PLCG1, HAMP, FCN2, ROBO1, CD8A, PLAAT4, IFNA6, CMKLR1, CD320, MSTN, FAM3B, HLA-E, IL32, DEFA4, TNFSF11, ACKR1, INHA, IFNB1, TNFRSF13B, UCN3, ULBP2, ERAP2, ERAP1, CSRP1, CD1E, SERPINA3, C5AR2, IFIH1, CRABP2, HNF4A, RXRG, TG, NFYA, CCL26, DEFB118, CSK, APLN, IRF1, CKLF, DKK1, IFNL3, GLP1R, GNRH2, NUDT6, CCL2, IL6, SPP1, IL31, GALR2, OPRL1, LECT2, CLEC4M, DEFB121, ACKR3, PSMD11, DEFB116, IL38, ECD, HLA-DRB3, CMA1, SCT, PTGER1, CREB1, CXCL9, PTGDS, CXCR6, AKT3, CRH, DEFB126, IFNAR1
